Paper: PMC8647702
Gene lists read by software from the paper's tables and supplementary files (Rummagene). Names were converted to human gene symbols, whatever the organism studied; row order is not kept.

Column: ane-134-204-s001.docx-2-Gene
Genes (7): GAPDH, IL10, IL4, IL6, MRC1, TREM2, TYROBP
